Gene lists read by software from the paper's tables and supplementary files (Rummagene). Names were converted to human gene symbols, whatever the organism studied; row order is not kept.

Genes (8): CD14, NCAM1, CD8A, CD19, CD69, CD4, CD27, CD38
Column: mmc1.pdf-0-Specificity

Paper: PMC11070716
